Paper: PMC11875307
Gene lists read by software from the paper's tables and supplementary files (Rummagene). Names were converted to human gene symbols, whatever the organism studied; row order is not kept.

Column: media-1.pdf-1-Unnamed_0
Genes (9): ABCC9 ACTC1 ACTN2 ANKRD1 BAG3 CRYAB CSRP3 DES DSG2

Column: media-1.pdf-2-Unnamed_0
Genes (11): DSP EYA4 FLNC ILK JPH2 LAMA4 LDB3 LMNA MYBPC3 MYH6 MYH7

Column: media-1.pdf-3-MYPN
Genes (10): NEBL NEXN PDLIM3 PKP2 PLN RBM20 SCN5A SGCD TCAP TNNC1
